Paper: PMC4147957
Source: Rummagene, which extracts columns of genes from supplementary tables. Genes are given as human symbols even where the study used another organism, and not in the table's order.

Column: v1.xml-Table_1-Gene_symbol
Genes (36): AKT1, BCL10, CASP1, CCL2, CFLAR, CSF2, EDARADD, ELK1, FADD, FASLG, GJA1, HMOX1, ICAM1, IFNB1, IFNG, IKBKE, IL1B, IL1R1, IL6, IRAK1, JUN, LPAR1, LTA, MALT1, MAP3K1, NFKBIA, RELB, RIPK1, SLC44A2, TLR3, TLR4, TLR6, TLR9, TNFRSF1A, TNFSF14, TRIM13
